Paper: PMC4109857
Source: Rummagene, which extracts columns of genes from supplementary tables. Genes are given as human symbols even where the study used another organism, and not in the table's order.

Column: pgen.1004488.s009.docx-0-Gene
Caption: with pigmentary phenotypes in previous studies [21]–[37] were genotyped using the same platform. (See **Table S3**)  SNPs on pigmentation genes.(DOCX)  Click here for additional data file
Genes (12): TYRP1, SLC45A2, MC1R, OCA2, IRF4, SLC24A5, GATA3, KITLG, HERC2, BNC2, TYR, ASIP
